Paper: PMC10776601 (part 27 of 47)
Source: Rummagene, which extracts columns of genes from supplementary tables. Genes are given as human symbols even where the study used another organism, and not in the table's order.

Column: 41598_2024_51427_MOESM2_ESM.xlsx-12_shMfn1_DMSO_Jensen_Enrichr-Unnamed_11
Caption: DMSO and shMfn1 TMZ cells, respectively, detected in three replicates per condition (Supplementary Dataset **S1**)  Supplementary Dataset S1
Genes (352): ACTB, ACTL6A, ACTN1, ACTN4, ADSL, AGRN, AK2, AKR1B1, ALB, ANGPT2, ANGPTL2, ANP32A, ANXA2, ANXA5, AP1B1, AP2M1, APEX1, APP, ARCN1, ARHGDIA, ARL3, ARPC1B, ARPC2, ARPC3, ARPC4, ARSB, ATIC, ATP1A1, ATP6AP2, ATP6V1B2, ATP6V1E1, B2M, BLVRA, BSG, BUB3, CA6, CACYBP, CALM3, CAPRIN1, CBX1, CBX3, CCL5, CD44, CD81, CDC42, CDK2, CFL1, CFL2, CHMP4B, CHPF, CLIC4, CLSTN1, CLTC, COPA, COPB2, COPE, CP, CPE, CPZ, CRK, CRMP1, CSE1L, CSF1, CTSB, CTSD, CTSZ, CUL1, CYCS, CYFIP1, DAG1, DBI, DBNL, DCPS, DCT, DDX5, DPYSL2, DSTN, DYNC1H1, ECM1, EDF1, EEF1A2, EEF1D, EEF2, EIF2S1, EIF3B, EIF3C, EIF3F, ENG, ENO1, EWSR1, EZR, FAM3C, FBLN1, FKBP4, FLNA, FLNB, FN1, FSTL1, FTH1, FUS, GALK1, GAPDH, GDI1, GDI2, GGH, GLO1, GM2A, GNAS, GNB1, GNPTG, GNS, GOT1, GOT2, GPC1, GPC6, GPI, GPS1, GRB2, GRN, GSR, GSTM1, GSTP1, GUSB, H4C1, HEXA, HMCN1, HMGB2, HNRNPA1, HNRNPA2B1, HNRNPA3, HNRNPAB, HNRNPC, HNRNPF, HNRNPH1, HNRNPL, HNRNPR, HSP90AA1, HSP90AB1, HSP90B1, HSPA1L, HSPA4, HSPA5, HSPA8, HSPD1, HSPE1, HSPG2, IDH1, IFI30, IGF2R, IGFBP4, IGSF8, IPO5, KHSRP, KIF5B, LAMA4, LAMB1, LAMC1, LAMP1, LAMP2, LAP3, LASP1, LDLR, LGALS1, LMNA, LMNB1, LSM3, LTA4H, MAD2L1, MAN2B1, MAPK1, MAT2A, MCAM, MCM2, MCM3, MCM4, MCM6, MCM7, MDH1, MDH2, MFGE8, MGAT5, MSN, MTHFD1, NAGLU, NASP, NDRG1, NID1, NME1, NMT1, NOLC1, NONO, NPC2, NPM1, NRCAM, NRP2, NUCB1, NUCLEOLIN, NUDT5, P4HB, PABPC1, PAFAH1B1, PARK7, PCBP2, PCNA, PDCD6IP, PDIA6, PDXK, PEBP1, PFN1, PGAM1, PGD, PGK1, PGLS, PGM1, PGP, PHF5A, PHGDH, PKM, PLAUR, PLIN3, PLOD2, PLOD3, PLS3, PMEL, PPIB, PPP2R1A, PPT1, PRDX6, PRKCSH, PRMT1, PROCR, PROS1, PSAT1, PSMA3, PSMA4, PSMA7, PSMC2, PSMD11, PSMD13, PSMD14, PSMD3, PTBP1, PTGES3, PTPRS, PYGB, PYGM, RAB11B, RAB1A, RAB5C, RAB7A, RAC1, RAN, RBBP4, RCC2, RDX, REXO2, RHOG, RPL10A, RPL11, RPL12, RPL13A, RPL22, RPL24, RPL26, RPL30, RPL34, RPL35A, RPL5, RPL6, RPL7, RPL8, RPS10, RPS12, RPS16, RPS2, RPS21, RPS27A, RPS3, RPS4X, RPS5, RPS6, RPS9, RPSA, SAFB, SDC4, SDCBP, SDF4, SERPINE2, SET, SF3B3, SGTA, SH3GL1, SIL1, SIRPA, SLC25A5, SLC3A2, SNRPA, SNRPA1, SNRPD2, SNRPD3, SNRPE, SNX12, SOD1, SORT1, SPARC, SPTAN1, SPTBN1, SRRM1, SRSF1, SRSF2, SRSF6, ST13, STX12, SUB1, SUMO2, TALDO1, TBCA, TCP1, TF, TFG, TFRC, TPI1, TPM1, TPM2, TPM3, TPM4, TPP1, TSG101, TSN, TSPAN4, TUBA4A, TXN, TYRP1, UBA1, UBE2D3, UBE2N, UGP2, USP5, UXS1, VCL, VCP, VIM, VPS26A, VPS26B, VPS28, VPS29, VPS35, WBP2, WDR1, YBX1, YWHAB, YWHAZ

Column: 41598_2024_51427_MOESM2_ESM.xlsx-12_shMfn1_DMSO_Jensen_Enrichr-Unnamed_12
Caption: DMSO and shMfn1 TMZ cells, respectively, detected in three replicates per condition (Supplementary Dataset **S1**)  Supplementary Dataset S1
Genes (325): ACP1, ACTB, ACTC1, ACTL6A, ACTN1, ACTN4, ACTR1B, ADAM10, AGRN, AHCY, AK2, AKR1A1, AKR1B1, ALB, ALDH9A1, ALDOC, ANP32A, ANXA2, ANXA5, AP1B1, AP2M1, APEX1, APLP2, APOE, APP, ARCN1, ARL3, ARPC1B, ARPC3, ARSB, ASNS, ATP1A1, ATP6AP2, ATP6V1B2, B2M, BUB3, C2, CA14, CA6, CALM3, CAPZA1, CAPZA2, CBX1, CBX3, CCL5, CCT8, CD44, CD81, CDC42, CDH2, CDK2, CFL1, CHMP3, CHMP4B, CHPF, CHSY3, CKB, CLIC1, CLIC4, CLSTN1, CLTC, CNTFR, COPA, COPB2, COPE, COTL1, CP, CPE, CPZ, CRMP1, CSF1, CST3, CTSB, CTSD, CTSZ, CYB5A, CYCS, CYFIP1, DAG1, DBNL, DKK3, DNAJA2, DPP7, DSTN, EEF1A2, EEF2, EIF3A, EIF3B, EIF3C, EIF3F, EIF4A1, EIF4H, ENG, ENO1, ENPP2, ETF1, EZR, FASN, FBLN1, FKBP4, FLNA, FLNB, FN1, FTH1, FUS, G3BP1, GAA, GANAB, GAPDH, GDI2, GGH, GLO1, GM2A, GNAS, GNB1, GNPDA1, GNPTG, GNS, GOT1, GOT2, GPC1, GPNMB, GPS1, GSR, GSTP1, GUSB, HARS2, HDGF, HEXA, HINT1, HMGB1, HMGB2, HNRNPA1, HNRNPA2B1, HNRNPR, HSP90AA1, HSP90AB1, HSP90B1, HSPA2, HSPA4, HSPD1, HSPE1, HSPG2, IFI30, IGF2R, IMPA1, IPO5, KIF5B, LAMC1, LAMP1, LAP3, LGALS1, LMNA, LMNB1, LRRC4B, LSM3, LTA4H, MAD2L1, MAN2B1, MAP4, MAPK1, MCAM, MCM2, MCM4, MCM6, MDH1, MDH2, MET, MFGE8, MGAT5, MIF, MSN, NACA, NAMPT, NASP, NDRG1, NID1, NME1, NMT1, NOLC1, NONO, NOP2, NRCAM, NUCB1, NUCKS1, NUCLEOLIN, NUDC, OLA1, P4HB, PABPC1, PAFAH1B1, PAICS, PARK7, PCBP1, PCOLCE, PDCD6IP, PDIA4, PDIA6, PEBP1, PFN1, PGAM1, PGD, PGK1, PGM1, PHF5A, PHGDH, PKLR, PLOD1, PLOD2, PLOD3, PLS3, PMEL, PPIA, PPIH, PPT1, PRDX2, PRDX6, PROS1, PSMA1, PSMA7, PSMB1, PSMB2, PSMB4, PSMC1, PSMC2, PSMC5, PSMD13, PSMD2, PSMD3, PTBP1, PTGES3, PYGM, RAB11B, RAB1A, RAB5C, RAB7A, RDX, REXO2, RHOG, RPL10A, RPL10L, RPL12, RPL13A, RPL15, RPL22, RPL30, RPL34, RPL6, RPL8, RPLP0, RPS13, RPS15A, RPS21, RPS27A, RPS3, RPSA, SDC4, SDF4, SEMA4B, SERPINB6, SERPINE2, SF1, SGSH, SGTA, SH3GL1, SIL1, SIRPA, SLC3A2, SND1, SNRPA, SNRPA1, SNRPD2, SNRPD3, SNRPE, SNRPN, SNX12, SOD1, SORT1, SPARC, SPTBN1, SRRM1, SRSF1, SRSF2, STRAP, STX7, SUB1, SUGT1, SUMO2, TALDO1, TBCA, TCP1, TF, TFG, TFRC, TIMP2, TKT, TLN1, TMPO, TPD52L2, TPM1, TPM2, TPP2, TPT1, TRNT1, TSG101, TSPAN4, TUBA1C, TUBA4A, TUBB3, TXN, TYRP1, UBE2D3, UBE2K, UBE2L3, UGP2, UNC5C, USP14, VCL, VIM, VPS26A, VPS26B, WDR1, XPNPEP1, YBX1, YWHAZ

Column: 41598_2024_51427_MOESM2_ESM.xlsx-12_shMfn1_DMSO_Jensen_Enrichr-Unnamed_13
Caption: DMSO and shMfn1 TMZ cells, respectively, detected in three replicates per condition (Supplementary Dataset **S1**)  Supplementary Dataset S1
Genes (306): ACP1, ACTB, ACTC1, ACTL6A, ACTN1, ACTN4, ADAM10, ADSL, AGA, AGRN, AGT, AK2, AKR1B1, ALB, ALDOA, ANP32B, ANXA2, ANXA5, AP1B1, AP2M1, APEX1, APLP2, APOE, APP, ARCN1, ARL3, ARPC4, ASNS, ATP1A1, ATP6AP1, ATP6AP2, ATP6V1B2, B2M, BLMH, BSG, BUB3, C2, CA14, CA6, CALM3, CANT1, CAPRIN1, CAPZA2, CAPZB, CBX1, CCT7, CD44, CD81, CDC42, CDH2, CDK2, CFL1, CHMP3, CHMP4B, CHPF, CHSY3, CLIC1, CLIC4, CLTC, COPA, CP, CPE, CPZ, CRK, CSF1, CST3, CTSB, CTSD, CXCL10, CYB5A, CYCS, DAG1, DBI, DCPS, DDB1, DDX39A, DDX39B, DNAJA2, DPP7, DPYSL2, DSTN, ECM1, EDF1, EEF1A2, EEF2, EFTUD2, EIF2S1, EIF3A, EIF3B, ENG, ENO1, EZR, FBLN1, FLNA, FLNB, FN1, FSTL1, FUS, G3BP1, GAA, GALK1, GAPDH, GDI1, GDI2, GLG1, GNAS, GNG12, GNPDA1, GNS, GOT2, GPC6, GPNMB, GRB2, GSR, GSTP1, GUSB, H4C1, HEXA, HINT1, HMGB1, HMGB2, HNRNPA1, HNRNPA2B1, HNRNPAB, HNRNPR, HPRT1, HSP90AB1, HSPA2, HSPA4, HSPA5, HSPD1, HSPE1, HSPG2, IDH1, IFI30, IGF2R, IMPA1, IMPDH2, IPO5, KIF5B, LAMA4, LAMB1, LAMC1, LAMP1, LAP3, LDHB, LDLR, LMNA, LMNB1, LSM3, MAD2L1, MAN2B1, MAP4, MAPK1, MAPRE1, MCM3, MCM4, MCM6, MCM7, MDH1, MDH2, MET, MGAT5, MIF, MINPP1, MSN, NAGLU, NARS1, NDRG1, NEB, NEO1, NME1, NMT1, NOP2, NRCAM, NRP2, NUCB1, NUCKS1, NUDT5, OLA1, OTUB1, PABPC1, PAFAH1B1, PAFAH1B2, PARK7, PDIA4, PDIA6, PDXK, PEBP1, PFN1, PGD, PGK1, PGLS, PGM1, PHGDH, PKM, PLAUR, PLOD1, PLOD3, PLS3, PPIA, PPIB, PPID, PPIH, PPT2, PRDX1, PRDX6, PRKCSH, PROS1, PSMA4, PSMA7, PSMB6, PSMC1, PSMC2, PSMD2, PSME3, PTGDS, PTPRS, PYGM, RAB5C, RAB7A, RAC1, RBBP4, RBM3, RCC2, RDX, REXO2, RHOG, RPL10A, RPL10L, RPL11, RPL18, RPL26, RPL30, RPL34, RPL35, RPL6, RPL8, RPLP0, RPS14, RPS19, RPS2, RPS27A, RPS3, RPS6, RPSA, RRM2, SCRG1, SDF4, SERPINB6, SERPINE2, SF3B3, SGSH, SH3GL1, SIL1, SLC25A4, SLC25A5, SLC3A2, SND1, SNRPD3, SNRPE, SNX3, SOD1, SORT1, SPARC, SPARCL1, SPR, SPTAN1, SPTBN1, SRRM1, SRSF2, SRSF6, ST3GAL6, STX12, STX7, SUGT1, SYNCRIP, TF, TFRC, TKT, TLN1, TMPO, TPM1, TPM2, TPT1, TRNT1, TSG101, TSPAN4, TUBA4A, TXN, TXNL1, TYRP1, UBA1, UBE2D3, UBE2L3, UBE2N, UNC5C, UXS1, VCL, VPS26A, VPS35, WDR1, YBX1, YWHAB, YWHAH, YWHAZ

Column: 41598_2024_51427_MOESM2_ESM.xlsx-12_shMfn1_DMSO_Jensen_Enrichr-Unnamed_14
Caption: DMSO and shMfn1 TMZ cells, respectively, detected in three replicates per condition (Supplementary Dataset **S1**)  Supplementary Dataset S1
Genes (291): ACP1, ACTB, ACTL6A, ACTN1, ACTN4, ADAM10, AEBP1, AGA, AGRN, AGT, AHCY, AK2, AKR1A1, AKR1B1, ALB, ALDOC, ANP32B, AP1B1, AP2M1, APEX1, API5, APOE, ARL3, ARPC4, ARPC5L, ASL, ASNS, ATIC, ATP1A1, ATP6AP2, ATP6V1E1, B2M, BLVRA, BSG, BUB3, CA14, CA6, CALM3, CALU, CAND1, CANT1, CAPZA1, CBX1, CCT4, CCT5, CCT7, CCT8, CD44, CD81, CDC42, CDH2, CFL2, CHPF, CLSTN1, CLTC, COL1A1, COPA, COPB2, COPE, CORO7, CP, CPE, CSF1, CST3, CTSB, CTSD, CTSZ, CXCL10, CYB5A, CYCS, DAG1, DCPS, DCT, DDB1, DDX39B, DHFR, DNAJA2, DPP7, DPYSL2, EDF1, EEF1A1, EEF1G, EEF2, EFTUD2, EIF2S1, EIF3A, EIF3B, EIF4A1, EIF4H, ENG, ENO1, EZR, FBLN1, FKBP4, FLNA, FLNB, FN1, GAA, GALK1, GAPDH, GDI2, GLG1, GNG12, GNPDA1, GOT2, GPNMB, GRB2, GSPT1, GSTP1, GUSB, H4C1, HARS2, HEXA, HMCN1, HMGB1, HMGB2, HNRNPA1, HNRNPC, HNRNPR, HPRT1, HSP90AA1, HSP90AB1, HSP90B1, HSPA2, HSPA4, HSPD1, HSPE1, HSPG2, IDH1, IFI30, IGF2R, IGFBP4, IPO5, KIF5B, LAMB1, LAMC1, LAMP1, LAMP2, LDHA, LDHB, LDLR, LGALS1, LMNB1, LSM3, MAD2L1, MAP4, MAPK1, MAPRE1, MARCKS, MCM2, MCM3, MCM4, MCM6, MDH1, MDH2, MET, MFGE8, MMP14, MSN, NAGLU, NDRG1, NEB, NEO1, NEU1, NID1, NUCB1, NUCKS1, NUCLEOLIN, NUDT5, P4HB, PAFAH1B1, PAICS, PARK7, PDIA6, PEBP1, PFN1, PGD, PGK1, PGP, PHGDH, PLAUR, PLOD1, PLOD2, PPIA, PPT1, PPT2, PRDX1, PRDX2, PRDX6, PRKCSH, PRMT1, PROS1, PSMA5, PSMA6, PSMA7, PSMB2, PSMB5, PSMC1, PSMC2, PTGDS, PYGM, QSOX1, RAB11B, RAB7A, RAC1, RAN, RBM3, RCC2, RDX, RENBP, REXO2, RHOG, RPL10A, RPL10L, RPL11, RPL13A, RPL22, RPL24, RPL29, RPL34, RPL35, RPL35A, RPL6, RPL7, RPL8, RPLP0, RPS10, RPS13, RPS14, RPS16, RPS3, RPS5, RPS6, SDCBP, SEMA4B, SERPINB6, SERPINE2, SGSH, SGTA, SH3GL1, SIL1, SLC25A4, SLC25A5, SND1, SNRPA, SNRPA1, SNRPD3, SNRPE, SNX12, SOD1, SORT1, SPTAN1, SPTBN1, SRM, SRSF1, SRSF2, SRSF6, STX7, SUB1, SYNCRIP, TALDO1, TBCA, TCP1, TF, TFG, TFRC, TIMP2, TLN1, TPD52L2, TPM1, TPT1, TRNT1, TSG101, TSN, TSPAN4, TUBA1C, TXN, TXNL1, TYRP1, UBA1, UBE2D3, UBE2K, UGP2, UXS1, VCL, VPS26A, VPS26B, VPS28, YBX1, YWHAB, YWHAZ

Column: 41598_2024_51427_MOESM2_ESM.xlsx-12_shMfn1_DMSO_Jensen_Enrichr-Unnamed_15
Caption: DMSO and shMfn1 TMZ cells, respectively, detected in three replicates per condition (Supplementary Dataset **S1**)  Supplementary Dataset S1
Genes (270): ACP1, ACTB, ACTL6A, ACTN4, ADAM10, ADSL, AGA, AGRN, AGT, AK2, AKR1B1, ALB, ALDOA, AP1B1, AP2M1, APEX1, APOE, ARCN1, ARPC3, ARPC4, ARSB, ATIC, ATP1A1, ATP6V1E1, B2M, CALM3, CBR3, CBX1, CCL5, CCT4, CD44, CD81, CDC42, CDH2, CDK2, CHPF, CLIC1, CLIC4, CLSTN1, CLTC, COL1A1, COPE, CP, CPE, CPZ, CRELD2, CRK, CRMP1, CSF1, CST3, CTSB, CXCL10, DAG1, DBI, DHFR, DKK3, DPP7, DPYSL2, EEF1A1, EEF2, EIF2S1, EIF3B, EIF4H, EIF5A, ENG, ENO1, ENPP2, EZR, FBLN5, FLNA, FLNB, FN1, FSTL1, FTH1, GALK1, GAPDH, GLG1, GLO1, GM2A, GNB1, GNG12, GNS, GPC6, GPNMB, GRB2, GSPT1, GSR, GSTP1, GUSB, H4C1, HDGF, HINT1, HMCN1, HMGB1, HMGB2, HNRNPA1, HNRNPK, HNRNPL, HNRNPR, HPRT1, HSPA2, HSPA4, HSPA5, HSPD1, HSPE1, HSPG2, IFI30, IGF2R, IPO5, KPNB1, LAMC1, LAMP1, LAMP2, LAP3, LDHA, LDHB, LDLR, LGALS1, LMNA, LMNB1, LTA4H, MAD2L1, MAP4, MCAM, MCM2, MCM3, MCM6, MCM7, MDH2, MET, MFGE8, MGAT5, MIF, MINPP1, MMP14, MSN, NARS1, NASP, NDRG1, NEB, NEO1, NID1, NIF3L1, NME1, NMT1, NOLC1, NONO, NRCAM, NSFL1C, NUCKS1, NUDT5, P4HB, PAFAH1B1, PAICS, PARK7, PCOLCE, PDIA4, PDIA6, PEBP1, PFN1, PGD, PGK1, PGLS, PLBD2, PLOD1, PLOD2, PLS3, PPIA, PPIC, PRDX1, PRDX6, PROS1, PSAP, PSAT1, PSMA1, PSMA5, PSMA7, PSMB4, PSMD3, PTBP1, PUF60, PYGM, RAB11B, RAB7A, RAC1, RAN, RBBP4, RBM3, RDX, REXO2, RHOG, RPL10A, RPL11, RPL22, RPL30, RPL34, RPL35, RPL36A, RPL6, RPL7, RPL8, RPS13, RPS14, RPS17, RPS19, RPS2, RPS20, RPS27A, RPS3, RPS4X, RPS5, SAE1, SCPEP1, SCRN1, SDC4, SDCBP, SERPINB6, SFPQ, SGSH, SGTA, SH3GL1, SIRPA, SLC25A4, SLC25A5, SLC3A2, SMPD1, SND1, SNRPA, SNRPA1, SNRPD2, SNRPD3, SNX3, SOD1, SPARC, SPTAN1, SPTBN1, SRM, SRRM1, SRSF2, SRSF6, SUMO2, TALDO1, TBCA, TCP1, TF, TFRC, TKT, TLN1, TPT1, TSG101, TSN, TUBA1A, TUBA4A, TUBB3, TXN, TYRP1, UBE2D3, UBE2K, UBE2L3, UBE2N, UNC5C, UXS1, VCL, VPS26A, VPS26B, VPS28, VPS35, WDR1, YBX1, YWHAG

Column: 41598_2024_51427_MOESM2_ESM.xlsx-12_shMfn1_DMSO_Jensen_Enrichr-Unnamed_16
Caption: DMSO and shMfn1 TMZ cells, respectively, detected in three replicates per condition (Supplementary Dataset **S1**)  Supplementary Dataset S1
Genes (240): ACAT2, ACLY, ACP1, ACTB, ACTN4, ACTR1B, AEBP1, AGA, AGT, AK2, AKR1A1, AKR1B1, ALB, ALDOA, ANXA5, AP2M1, APEX1, APLP2, APOE, ARCN1, ARPC2, ARPC5L, ATIC, ATP1A1, ATP6V1E1, B2M, BSG, BUB3, BZW1, C2, CA6, CALM3, CBR3, CCL5, CD44, CD81, CDC42, CDH2, CDK2, CFL1, CHMP4B, CHPF, CLIC1, CLSTN1, CLTC, COPE, CORO7, COTL1, CP, CPZ, CRK, CS, CSE1L, CST3, CTSB, CTSD, CYCS, DBI, DCPS, DDB1, DHFR, DPP7, DPYSL2, EEF1A1, EEF2, EFTUD2, EIF2S1, EIF3A, ENO1, ENPP2, EZR, FAM3C, FBLN1, FKBP4, GANAB, GAPDH, GDI1, GLG1, GNS, GRB2, GSPT1, GUSB, HARS2, HINT1, HMCN1, HMGB1, HNRNPA1, HNRNPH1, HNRNPR, HSP90AA1, HSP90B1, HSPA2, HSPA4, HSPD1, HSPE1, HSPG2, HSPH1, IDH1, IFI30, IGF2R, IPO5, KHSRP, KIF5B, KPNB1, LAMB1, LAMC1, LAMP1, LAMP2, LASP1, LDHA, LDHB, LDLR, LGALS1, LMNB1, LSM3, LTA4H, MAN2B1, MAP4, MAPK1, MAT2A, MCM2, MCM4, MCM6, MCM7, MDH1, MFGE8, MMP14, MTHFD1, NAGLU, NASP, NDRG1, NID1, NME1, NMT1, NOLC1, NRCAM, NUCKS1, OLA1, OTUB1, P4HB, PAFAH1B1, PARK7, PCBP1, PCNP, PCOLCE, PDIA4, PDIA6, PEBP1, PGD, PGK1, PGP, PHF5A, PHGDH, PLBD2, PLOD1, PLOD3, PPIB, PPIC, PPIH, PPP2R1A, PRDX6, PROCR, PSMA3, PSMA6, PSMB2, PSMB4, PSMB5, PSMB6, PSMC2, PSMC5, PSMD2, QSOX1, RAB11B, RAB7A, RAC1, RAN, RBBP4, RPL10A, RPL26, RPL29, RPL34, RPL35, RPL36A, RPL6, RPL7, RPL8, RPS10, RPS11, RPS13, RPS14, RPS16, RPS17, RPS2, RPS20, RPS25, RPS4X, RPSA, SAE1, SCPEP1, SDC4, SDCBP, SDF4, SGSH, SIL1, SLC25A4, SLC3A2, SMPD1, SNRPA, SNRPD3, SNX3, SOD1, SPTAN1, SPTBN1, SRM, SRRM1, STX7, SUB1, SYNCRIP, TCN2, TF, TFRC, TMPO, TSN, TSPAN4, TUBA1A, TUBB3, TUBB4B, TXN, TYRP1, UBA1, UBE2L3, UGP2, UXS1, VCL, VCP, VPS26A, YBX1, YWHAB, YWHAG, YWHAZ

Column: 41598_2024_51427_MOESM2_ESM.xlsx-12_shMfn1_DMSO_Jensen_Enrichr-Unnamed_17
Caption: DMSO and shMfn1 TMZ cells, respectively, detected in three replicates per condition (Supplementary Dataset **S1**)  Supplementary Dataset S1
Genes (223): ACAT2, ACLY, ACP1, ACTB, ACTC1, ACTN4, ADAMTS1, AKR1B1, ALB, ANXA5, AP1B1, AP2M1, APEX1, APOE, ARHGDIA, ARPC2, ARPC5L, ARSB, ATIC, ATP1A1, B2M, CA14, CALM3, CAND1, CAP1, CAPZA2, CAPZB, CBR3, CCL5, CD44, CD81, CDC42, CDH2, CDK2, CDV3, CFL1, CHMP4B, CLIC1, CLSTN1, CLTC, COL1A1, COPA, COPS4, CP, CSE1L, CST3, CTSB, CTSZ, CXCL10, CYCS, DAG1, DBI, DDB1, DDX39A, DDX39B, DHFR, DKK3, DPYSL2, EEF1A1, EFTUD2, EIF2S1, EIF5A, ENO1, EWSR1, EZR, FAM3C, FBLN5, FDPS, FKBP4, FLNA, FSTL1, FTH1, GALK1, GM2A, GNAS, GNS, GPC1, GRB2, GSR, GUSB, H4C1, HARS2, HINT1, HMGB1, HNRNPA1, HNRNPH1, HPRT1, HSP90AA1, HSP90B1, HSPA2, HSPA5, HSPA8, HSPD1, HSPG2, IFI30, IGF2R, IMPA1, IPO5, KIF5B, LAMP1, LAMP2, LASP1, LDHA, LDHB, LDLR, LGALS1, LMNB1, LSM3, LTA4H, MANF, MAP4, MAPK1, MAT2A, MCM2, MCM3, MCM6, MDH2, MMP14, MSN, NAGLU, NAMPT, NDRG1, NEU1, NID1, NME1, NSFL1C, NUCLEOLIN, PABPC1, PAFAH1B1, PAICS, PARK7, PCBP2, PDIA4, PDIA6, PEBP1, PGD, PGM1, PHGDH, PLBD2, PLOD1, PLOD2, PPIA, PPP2R1A, PRDX1, PRDX6, PROS1, PSAP, PSAT1, PSMA2, PSMA6, PSMA7, PSMB1, PSMB5, PSMD3, PTBP1, PUF60, RAB11B, RAB7A, RAC1, RAN, RBBP4, RBM3, RCC2, RDX, RPL10A, RPL15, RPL26, RPL27, RPL34, RPL6, RPL7, RPL8, RPLP0, RPS10, RPS11, RPS13, RPS14, RPS16, RPS17, RPS19, RPS27A, RPS4X, SAFB, SDCBP, SDF4, SERBP1, SERPINB6, SGSH, SH3GL1, SIL1, SLC25A5, SMPD1, SNRPA, SNX3, SOD1, SPTAN1, SPTBN1, SRRM1, SRSF6, TALDO1, TCN2, TF, TFG, TIMP2, TKT, TLN1, TPT1, TRNT1, TSN, TSPAN4, TUBA4A, TUBB3, UBE2D3, UBE2K, UBE2L3, UGP2, UXS1, VCL, VIM, VPS26A, VPS28, VPS35, YBX1

Column: 41598_2024_51427_MOESM2_ESM.xlsx-12_shMfn1_DMSO_Jensen_Enrichr-Unnamed_18
Caption: DMSO and shMfn1 TMZ cells, respectively, detected in three replicates per condition (Supplementary Dataset **S1**)  Supplementary Dataset S1
Genes (204): ACTB, ACTC1, ACTN4, ACTR2, ACTR3, ADAMTS1, AKR1B1, ALB, ALDOA, APEX1, APOE, ARHGDIA, ARL3, ARPC5L, ATIC, ATP6V1E1, B2M, BSG, CA6, CALM3, CAPZA2, CAPZB, CCL5, CCT8, CD44, CDC42, CDH2, CDK2, CFL1, CFL2, CKB, CLIC1, CLSTN1, CLTC, COPE, CP, CST3, CST6, CTSA, CTSB, DAG1, DCPS, DDX39B, DNAJC3, DPYSL2, EDF1, EEF1A1, EEF1A2, EFTUD2, EIF3F, EIF5A, ENG, ENO1, EWSR1, EZR, FASN, FBLN5, FDPS, FKBP4, FLNA, FTH1, G3BP1, GALK1, GANAB, GAPDH, GM2A, GNAS, GNB1, GPC1, GPNMB, GSR, H4C1, HMCN1, HMGB1, HSP90AA1, HSP90B1, HSPA4, HSPA8, HSPD1, HSPG2, IFI30, IGF2R, IPO5, KHSRP, KIF5B, LAMP1, LAMP2, LAP3, LASP1, LDHA, LDHB, LDLR, LGALS1, LMNB1, LSM3, MANF, MAPK1, MAPRE1, MCAM, MCM2, MCM3, MCM4, MINPP1, MMP14, MTAP, NAMPT, NDRG1, NEU1, NME1, NMT1, NPM1, NRCAM, NUDT5, PAFAH1B1, PAICS, PARK7, PCBP1, PCBP2, PCOLCE, PDIA6, PFN1, PGK1, PGM1, PGP, PKM, PLAUR, PLOD1, PLOD3, PPIA, PPP2R1A, PPT1, PRDX6, PROS1, PSMA1, PSMA3, PSMA6, PSMA7, PSMB1, PSMB2, PSMB4, PSMB6, PSMC1, PSMD2, PTBP1, QDPR, QSOX1, RAB11B, RAB7A, RAN, RBM3, REXO2, RPL10A, RPL13, RPL6, RPL7, RPL8, RPS10, RPS14, RPS16, RPS19, RPS2, RPS23, RPS27A, RPS3, RPS4X, SDCBP, SERPINB6, SFPQ, SGSH, SIRPA, SLC25A5, SLC3A2, SMPD1, SND1, SNRPD2, SNRPE, SNX3, SPTBN1, SRRM1, SRSF2, STIP1, SYNCRIP, TCP1, TF, TFG, TIMP2, TLN1, TPD52, TRNT1, TSG101, TUBA1A, TUBA4A, TUBB3, TXN, TYRP1, UBE2L3, UGP2, UXS1, VCL, VPS28, VPS35, YWHAG, YWHAH, YWHAZ

Column: 41598_2024_51427_MOESM2_ESM.xlsx-12_shMfn1_DMSO_Jensen_Enrichr-Unnamed_19
Caption: DMSO and shMfn1 TMZ cells, respectively, detected in three replicates per condition (Supplementary Dataset **S1**)  Supplementary Dataset S1
Genes (190): ACP1, ACTB, ADAM10, ADAMTS1, ADSL, AGA, AK2, AKR1B1, ALB, ALDOA, ANXA5, AP2M1, APEX1, APOE, ARCN1, ARL3, ARPC3, ATIC, ATP1A1, ATP6V1B2, B2M, BSG, BUB3, CAP1, CAPZB, CCL5, CCT7, CD44, CDC42, CDH2, CDK2, CDV3, CFL1, CFL2, CHID1, CKB, CLIC1, CLSTN1, CLTC, COL1A1, COPS4, CRK, CST3, CTSB, CTSD, CTSZ, CXCL10, CYB5A, CYCS, DAG1, DBNL, DDB1, DDX39A, DNAJC3, DPYSL2, DYNC1H1, EEF1A1, EEF1A2, EFTUD2, EIF3F, EIF4H, ENO1, ERP44, EWSR1, EZR, FAM3C, FLNA, FTH1, GAPDH, GNAS, GNB1, GNPDA1, GOT2, GPNMB, GRB2, GUSB, HMCN1, HMGB1, HNRNPC, HNRNPK, HNRNPR, HPRT1, HSP90AA1, HSP90B1, HSPA4, HSPD1, HSPE1, HSPH1, IGF2R, LAMP1, LAMP2, LAP3, LGALS1, LMNA, LMNB1, LRRC4B, MAD2L1, MANF, MAPK1, MCM2, MCM3, MCM6, MET, MFGE8, MGAT5, NAMPT, NEU1, NME1, NMT1, NPM1, NUDT5, P4HB, PAFAH1B1, PARK7, PCBP2, PDCD6IP, PDIA3, PEBP1, PGK1, PGLS, PGM1, PHF5A, PLOD2, PLOD3, PPIA, PPIL1, PPP2R1A, PPT1, PRDX1, PRDX2, PRDX6, PSAP, PSMA2, PSMA4, PSMA7, PSMB4, PSMD2, PSMD3, RAC1, RAN, RBM3, RPL27A, RPL35, RPL6, RPL7, RPS10, RPS12, RPS13, RPS14, RPS16, RPS19, RPS2, RPS20, RPS23, RPS27A, RPS3, RPS4X, RPS5, RRM1, SERPINB6, SFPQ, SGSH, SH3GL1, SIL1, SLC25A4, SLC25A5, SLC3A2, SMPD1, SNRPD3, SNX3, SOD1, STRAP, SYNCRIP, TF, TFG, TFRC, TIMP2, TKT, TUBA1A, TUBB3, TXN, TYRP1, UAP1L1, UBE2K, UBE2N, UGP2, VCL, VPS26A, VPS35, YWHAG

Column: 41598_2024_51427_MOESM2_ESM.xlsx-12_shMfn1_DMSO_Jensen_Enrichr-Unnamed_20
Caption: DMSO and shMfn1 TMZ cells, respectively, detected in three replicates per condition (Supplementary Dataset **S1**)  Supplementary Dataset S1
Genes (169): ACTN1, ACTR2, ADAMTS1, ADSL, AGA, AGT, ALB, ANXA2, AP2M1, APOE, ATP1A1, ATP6V1B2, ATP6V1E1, B2M, BSG, BUB3, BZW1, CA14, CA6, CALM3, CBR3, CCL5, CCT3, CCT5, CD44, CDC42, CDH2, CDK2, CDV3, CFL1, CFL2, CKB, CLIC1, CLSTN1, CLTC, CP, CRK, CS, CST3, CTSB, CTSD, DAG1, DBI, DCPS, DDX39B, DHFR, DNAJA2, DPYSL2, EEF1A1, EEF1A2, EEF1G, EIF3B, EIF3L, ENO1, ETF1, EZR, FLNA, FTH1, GAPDH, GM2A, GNAS, GSR, GUSB, H4C1, HARS2, HINT1, HMCN1, HNRNPA1, HNRNPA2B1, HNRNPC, HNRNPR, HSP90AA1, HSP90B1, HSPA4, HSPD1, HSPE1, IMPA1, KIF5B, KPNB1, LAMP1, LAMP2, LDHA, LDHB, LDLR, LGALS1, LMNA, LMNB1, MAPK1, MAPRE1, MCM2, MCM3, MCM4, MET, MFGE8, MIF, MINPP1, NDRG1, NEO1, NEU1, NMT1, NUCB1, NUCLEOLIN, PAFAH1B1, PARK7, PDCD6IP, PDIA3, PGD, PGK1, PGLS, PGM1, PHF5A, PLBD2, PLOD2, PLOD3, PPIA, PPIB, PPP2R1A, PPT1, PRDX1, PRDX6, PSMA2, PSMA4, PSMC5, PSMD2, PSMD3, RAB7A, RAC1, RBBP4, RPL35, RPL7, RPS11, RPS12, RPS14, RPS16, RPS17, RPS19, RPS2, RPS20, RPS3, RPS5, RPS6, RRM1, SCPEP1, SDF4, SF1, SF3A1, SH3GL1, SLC25A5, SMPD1, SNRPD2, SNRPD3, SOD1, SPTAN1, SRSF2, SRSF6, SUGT1, TALDO1, TCP1, TF, TFG, TIMP2, TKT, TMPO, TPT1, TUBB3, UBE2K, USP5, VCL, VPS35

Column: 41598_2024_51427_MOESM2_ESM.xlsx-12_shMfn1_DMSO_Jensen_Enrichr-Unnamed_21
Caption: DMSO and shMfn1 TMZ cells, respectively, detected in three replicates per condition (Supplementary Dataset **S1**)  Supplementary Dataset S1
Genes (162): ACP1, ACTN1, ADAMTS1, ADSL, AGA, ALB, ALDOA, APOE, ARHGDIA, ARPC2, ASNS, ATP6AP1, ATP6AP2, ATP6V1E1, B2M, BSG, CA6, CALM3, CAPRIN1, CAPZB, CCL5, CCT2, CCT4, CDC42, CDH2, CFL1, CHSY3, CLIC1, CLSTN1, COTL1, CP, CPE, CS, CST3, CTSB, CTSD, CTSZ, CYCS, DAG1, DBNL, DCPS, DPP7, DPYSL2, EIF3H, EIF3L, ENG, EZR, FABP5, FKBP4, FLNB, GALK1, GANAB, GM2A, GNAS, GNG12, GPC1, GUSB, HMCN1, HMGB1, HNRNPA1, HNRNPA3, HNRNPH1, HNRNPK, HSP90AA1, HSP90B1, HSPA1L, HSPA4, HSPA8, HSPH1, IDH1, IPO5, KHSRP, KPNB1, LAMP1, LAMP2, LASP1, LDLR, LGALS1, MANBA, MAP4, MAPK1, MAPRE1, MCM3, MCM4, MCM6, MMP14, NASP, NDRG1, NME1, NMT1, NRCAM, OTUB1, PARK7, PGD, PGK1, PGLS, PGM1, PHGDH, PLBD2, PLIN3, PLOD1, PLOD2, PLS3, PPIB, PPP2R1A, PPT1, PSMA2, PSMA4, PSMB1, PSMD2, PSMD3, PSME3, PTGDS, PUF60, QSOX1, RAB7A, RAC1, RAN, RBBP4, RPL22, RPL35, RPL6, RPL8, RPS11, RPS13, RPS14, RPS16, RPS17, RPS19, RPS2, RPS3, RPS6, RPS9, SDCBP, SDF4, SH3GL1, SLC25A4, SMPD1, SNRPD3, SNRPE, SNX3, SOD1, SPARCL1, SPTAN1, SPTBN1, SRSF2, SRSF6, SUB1, SUMO2, TF, TFG, TIMP2, TMPO, TPI1, TPM4, TUBB3, UBE2I, VCL, VPS26A, VPS28, VPS35, XPNPEP1

Column: 41598_2024_51427_MOESM2_ESM.xlsx-12_shMfn1_DMSO_Jensen_Enrichr-Unnamed_22
Caption: DMSO and shMfn1 TMZ cells, respectively, detected in three replicates per condition (Supplementary Dataset **S1**)  Supplementary Dataset S1
Genes (160): ACP1, ACTB, ACTN1, AGA, AGRN, AKR1A1, ANGPT2, ANXA2, ANXA5, AP2M1, APEX1, API5, APLP2, APOE, ASL, ATIC, ATP6V1B2, ATP6V1E1, B2M, BSG, BUB3, CALM3, CALU, CBX3, CCL5, CCT3, CCT7, CCT8, CD44, CDH2, CDK2, CFL1, CFL2, CHID1, CHMP4B, CKB, CPE, CTSB, CTSD, CTSZ, CYB5A, CYCS, DAG1, DCT, DDX17, DHFR, DPYSL2, EEF1A1, EIF3B, ENPP2, ETF1, EZR, FAM3C, FKBP4, FLNA, FLNB, FTH1, GALK1, GAPDH, GLG1, GM2A, GNB1, GNG12, GOT1, GPC1, GRB2, GSR, GUSB, HMCN1, HMGB1, HNRNPA1, HSP90AA1, HSP90B1, HSPA4, HSPD1, HSPH1, KHSRP, KIF5B, LAMP1, LAMP2, LAP3, LASP1, LDHB, LDLR, LGALS1, LMNA, MAN2A1, MAP4, MAPK1, MCM3, MDH1, NACA, NEU1, NRCAM, NUCB1, NUCLEOLIN, PAFAH1B1, PAFAH1B2, PDIA3, PFN1, PGK1, PGLS, PGM1, PLOD1, PLS3, PPID, PPT1, PRDX1, PSAT1, PSMB1, PSMB5, PSMD2, PSMD3, PTGDS, PUF60, RAB7A, RAC1, RAN, RBBP4, RDX, RPL13, RPL15, RPL22, RPL29, RPL35, RPL35A, RPL6, RPS10, RPS11, RPS12, RPS16, RPS19, RPS2, RPS3, RPS7, RRM2, SDCBP, SIL1, SIRPA, SLC25A5, SNRPD2, SNRPN, SOD1, SPTAN1, SRSF2, TCP1, TF, TFG, TIMP2, TKT, TLN1, TMPO, TPI1, TPP2, UBE2I, UBE2K, VCL, VIM, VPS26B, VPS35

Column: 41598_2024_51427_MOESM2_ESM.xlsx-12_shMfn1_DMSO_Jensen_Enrichr-Unnamed_23
Caption: DMSO and shMfn1 TMZ cells, respectively, detected in three replicates per condition (Supplementary Dataset **S1**)  Supplementary Dataset S1
Genes (153): ACP1, ACTB, ACTL6A, ACTN1, ACTN4, AGA, ALB, ALDOA, AP2M1, API5, APOE, ARSA, ARSB, ATIC, ATP1A1, ATP6V1E1, B2M, BSG, BUB3, CA6, CALM3, CALU, CAPRIN1, CAPZB, CBX3, CCL5, CCT2, CD44, CDC42, CDK2, CHID1, CHMP3, CLIC1, CORO7, COTL1, CPE, CS, CTSB, CTSD, CYCS, DAG1, DCPS, DDX17, DHFR, DSTN, EEF1A1, EEF2, ENG, ENPP2, EZR, FLNA, FLNB, GANAB, GLG1, GM2A, GNB1, GOT2, GPC6, GSR, GSTM1, GUSB, HMCN1, HNRNPA1, HNRNPC, HNRNPH1, HNRNPL, HSP90AA1, HSPA4, HSPA5, IMPDH2, KIF5B, LAMP1, LAMP2, LAP3, LDHA, LDLR, LGALS1, LTA4H, MAN2A1, MAP4, MAPK1, MAPRE1, MCM3, MDH1, NAMPT, NASP, NEO1, NPM1, NSFL1C, NUCLEOLIN, P4HB, PAFAH1B1, PCBP1, PDCD6IP, PGAM1, PGLS, PHGDH, PKLR, PLS3, PPIA, PPIH, PPP2R1A, PPT1, PRDX1, PSMA1, PSMC5, PSMD2, PSMD3, PTGDS, PTGES3, RAB7A, RAC1, RBM3, RCC2, RPL13A, RPL15, RPL27, RPL35, RPS10, RPS11, RPS13, RPS19, RPS27A, RPS3A, RPS6, RPS8, RRM1, SDF4, SIRPA, SNRPA, SNRPD2, SNRPD3, SOD1, SPTAN1, SPTBN1, SRSF6, STX7, SUGT1, TF, TFG, TIMP2, TKT, TMPO, TPD52, TPM1, TPM4, TRNT1, USP5, VCL, VIM, VPS35, XPNPEP1, YWHAG

Column: 41598_2024_51427_MOESM2_ESM.xlsx-12_shMfn1_DMSO_Jensen_Enrichr-Unnamed_24
Caption: DMSO and shMfn1 TMZ cells, respectively, detected in three replicates per condition (Supplementary Dataset **S1**)  Supplementary Dataset S1
Genes (149): ACTC1, ACTN1, ACTN4, ADAMTS1, AGRN, ALB, ALDOA, ANXA2, ANXA5, AP1B1, AP2M1, APEX1, APLP2, APOE, ARSA, ARSB, ATIC, ATP6V1E1, B2M, BSG, CA6, CAPRIN1, CCL5, CD44, CDC42, CDH2, CDK2, CDV3, CHID1, COPE, CPE, CS, CTSB, CTSD, CXCL10, CYCS, DAG1, DBNL, DDX17, DPYSL2, DYNC1H1, EDF1, EEF1A1, EEF1A2, EEF2, EIF2A, EIF2S1, EIF3A, EIF3E, EWSR1, EZR, FN1, FTH1, G3BP1, GAA, GAPDH, GLOD4, GNAS, GNG12, GPC6, GSR, GUSB, HIC2, HMCN1, HNRNPA1, HNRNPF, HSP90AA1, HSPA4, HSPD1, IDH1, IMPA1, LAMP1, LAMP2, LDHB, LDLR, LSM3, MAD2L1, MAP4, MAPK1, MAPRE1, MCM2, MCM4, MCM6, MDH1, MDH2, MET, MFGE8, MGAT5, NAMPT, NEO1, NME1, NRCAM, PAFAH1B1, PCBP2, PDAP1, PDIA3, PGD, PGLS, PGP, PKM, PLS3, PPIB, PPID, PRDX6, PSAP, PSMB2, PSMD2, PSMD3, PTGDS, PTGES3, RAB7A, RAC1, RCC2, RDX, RPL15, RPL18, RPL22, RPL26, RPL27, RPL35, RPL7, RPS10, RPS11, RPS12, RPS13, RPS19, RPS27A, RPS5, SDCBP, SF1, SH3GL1, SORT1, SPTBN1, SUMO2, TALDO1, TF, TFG, TIMP2, TLN1, TMPO, TPI1, TRNT1, TSPAN4, TUBB3, UBE2K, UNC5C, USP5, VPS35, YWHAH

Column: 41598_2024_51427_MOESM2_ESM.xlsx-12_shMfn1_DMSO_Jensen_Enrichr-Unnamed_25
Caption: DMSO and shMfn1 TMZ cells, respectively, detected in three replicates per condition (Supplementary Dataset **S1**)  Supplementary Dataset S1
Genes (139): ACP1, ACTL6A, ACTN1, ACTN4, ADAM10, AGRN, ALB, ALDOA, ANP32B, ANXA5, AP2M1, APEX1, APOE, ARHGDIA, ARPC4, ARSA, ARSB, ATP6V1E1, ATXN10, B2M, CACYBP, CAPZB, CD44, CDH2, CFL1, CHID1, CLIC1, COPE, COPS4, CTSB, CTSD, CYCS, DAG1, DBNL, DCPS, DDB1, DPYSL2, DSTN, DYNC1H1, EEF1A1, EIF2S1, EIF3H, EIF5A, ENPP2, EZR, FLNA, FUS, G3BP1, GANAB, GAPDH, GNB1, GOT1, GOT2, GPC1, GPC6, GPNMB, GSR, GUSB, HMCN1, HNRNPA2B1, HSP90AA1, HSPA4, HSPA5, HSPA8, HSPG2, IDH1, IGFBP4, KHSRP, KPNB1, LAMP2, LDHA, LDLR, LMNA, MAD2L1, MAN2A1, MAP4, MAPRE1, MCM2, MDH1, MET, MFGE8, NAMPT, NEU1, NRCAM, NSFL1C, PAFAH1B1, PDIA3, PGAM1, PGD, PHGDH, PLAUR, PPIA, PPT1, PRDX6, PSAP, PSMA2, PSMC2, PSMD3, PTGES3, QSOX1, RENBP, RPL22, RPL26, RPL35, RPS10, RPS11, RPS12, RPS13, RPS2, RPS20, RPS3, RPS3A, RPS6, RRM1, SDCBP, SDF4, SIL1, SNRPD3, SNRPE, SPTAN1, SPTBN1, SRRM1, SRSF2, SRSF6, STX7, TCP1, TF, TFG, TIMP2, TLN1, TMPO, TPD52, TPP2, UBE2L3, VCL, VPS35, XPNPEP1, YWHAG, YWHAZ

Column: 41598_2024_51427_MOESM2_ESM.xlsx-12_shMfn1_DMSO_Jensen_Enrichr-Unnamed_26
Caption: DMSO and shMfn1 TMZ cells, respectively, detected in three replicates per condition (Supplementary Dataset **S1**)  Supplementary Dataset S1
Genes (131): ACTL6A, ACTN4, ADSL, ALB, ANGPT2, ANXA2, ANXA5, AP1B1, AP2M1, APEX1, APOE, ARPC2, ATP6AP1, ATP6V1B2, B2M, BLVRA, BSG, CALM3, CBX1, CCL5, CD44, CDH2, CDK2, CFL1, CFL2, CHID1, CTSA, CTSB, CTSD, CYB5A, CYCS, DAG1, DBNL, DDX39A, EEF1A1, EEF1A2, EIF2A, ENG, ENPP2, EWSR1, EZR, FDPS, FLNB, FN1, GAA, GAPDH, GNB1, GOT2, GRB2, GSR, GSTM1, GUSB, HARS2, HMCN1, HSP90AA1, HSPA1L, HSPA4, HSPG2, KHSRP, KIF5B, LAP3, LDLR, LRRC4B, MAN2A1, MAP4, MAPK1, MARCKS, MCM2, MCM3, MDH2, MET, MGAT5, MIF, NRCAM, OTUB1, PABPC1, PAFAH1B1, PGD, PGM1, PGP, PHGDH, PLAUR, PLBD2, PRDX1, PSMC2, PSMD2, QSOX1, RAB7A, RAC1, RCC2, RPL13A, RPL18, RPL22, RPL35, RPS11, RPS12, RPS13, RPS14, RPS2, RPS21, RPS25, RPS27A, RPS3A, RRM1, SDF4, SERPINB6, SIL1, SIRPA, SLC25A4, SND1, SNRPA, SNRPD3, SNRPE, SORT1, SPTAN1, SPTBN1, SRSF2, STRAP, TALDO1, TBCA, TF, TIMP2, TPD52, TPM4, TUBB3, UBE2K, UNC5C, VCL, VPS35, XPNPEP1, YWHAZ

Column: 41598_2024_51427_MOESM2_ESM.xlsx-12_shMfn1_DMSO_Jensen_Enrichr-Unnamed_27
Caption: DMSO and shMfn1 TMZ cells, respectively, detected in three replicates per condition (Supplementary Dataset **S1**)  Supplementary Dataset S1
Genes (131): ACP1, ACTN4, ADAM10, AGT, ALB, ANP32B, ANXA2, ANXA5, AP2M1, APEX1, APLP2, APOE, ARPC3, ARSA, ARSB, ATP6AP2, ATP6V1B2, ATP6V1E1, ATXN10, B2M, BLMH, BSG, CAP1, CBX1, CCT3, CD44, CFL1, CHID1, CS, CTSA, CTSB, CTSD, CYB5A, CYCS, DAG1, DDX17, DKK3, DPYSL2, EEF1A1, EEF2, EIF2A, EIF3E, EIF3F, EIF3L, EIF5A, ENG, EPDR1, EWSR1, FAM3C, FKBP4, FUS, GALK1, GAPDH, GM2A, GNAS, GNB1, GSR, GSTM1, GUSB, HNRNPA3, HNRNPK, HPRT1, HSP90AA1, HSPA1L, HSPA2, HSPA4, HSPA5, HSPA8, HSPE1, HSPG2, LAMB2, LAMP2, LAP3, LDLR, MAPK1, MCM4, MGAT5, MIF, NRCAM, NUCLEOLIN, OTUB1, PABPC1, PDIA3, PDIA6, PFN1, PHGDH, PKLR, PKM, PPIH, PRDX6, PSMA3, PSME3, PTGDS, QSOX1, RAB7A, RAC1, RAN, REXO2, RPL13A, RPL22, RPL35A, RPS10, RPS12, RPS17, RPS6, RPS8, RPSA, SERPINB6, SH3GL1, SIRPA, SLC25A5, SMPD1, SNRPA, SNRPA1, SNRPD3, SNRPE, SOD1, SORT1, SPTAN1, TALDO1, TBCA, TMPO, TPI1, TPM3, TUBA4A, UNC5C, VCL, VPS28, VPS35, YWHAG, YWHAZ
